Paper: PMC3918697
Gene lists read by software from the paper's tables and supplementary files (Rummagene). Names were converted to human gene symbols, whatever the organism studied; row order is not kept.

Column: BMRI2014-895049.nxml--Groups
Caption: the protective role of α-T against cell toxicity mediated by H2O2 are summarized in **Table 2**  Control and experimental groups (n = 6) formed according to the treatment of the MDPC-23 cells with different alpha-tocopherol (α-T) concentrations followed by exposure or not to hydrogen peroxide (H2O2)G1G2G3G4G5G6G7G8G9G10
Genes (6): BAG6 C6orf47 CLIC1 GPANK1 MSH5 PRB3
